Source: Rummagene, which extracts columns of genes from supplementary tables. Genes are given as human symbols even where the study used another organism, and not in the table's order.

Genes (5): DCD, SERBP1, NCKAP1L, IGFBP2, GOLM1
Column: 41419_2024_7267_MOESM9_ESM.xlsx-siCTRL_overexpress-Gene_names

Genes (201): MTHFD1, REEP5, ATP6V1H, EEF1G, RAB7A, RHOG, CYRIB, ATP2A2, PDIA3, RPN2, VCP, RPL6, FLNA, RPS8, ADSS2, ATP6V1B2, LGALS9, STAT1, ACO2, RPL28, CYBA, RPL30, HADHB, RPN1, HSPA9, ATP5F1B, ERP29, FERMT3, PTPN6, BSG, HNRNPU, TUBB, DLST, CD9, DPP3, HK3, HK1, LGMN, VAT1, HSD17B4, TAPBP, AKR1B1, EHD4, PSME1, RHOC, CYFIP1, RNH1, PTPRC, COX4I1, ACADM, PKM, RPL12, ME2, PRDX1, ARPC4, MSN, SEC11A, HNRNPK, SEC22B, DBNL, RPL13, EPHX1, HNRNPH1, HSPA8, CCT7, TYMP, CS, ILF2, ANXA4, NSF, MYL6, CCT3, NCEH1, ARPC2, NAGK, SLC25A5, APRT, MVP, ATP6V0D1, RPL4, EEF1D, CD44, DPYSL2, NNT, CYC1, B2M, ACO1, RDX, CKAP4, HSPD1, TPM3, ECHS1, TMEM33, ASAH1, RPL11, SFXN3, CAP1, RALA, LMNB1, GSR, FH, IMMT, RAP1B, RPL18, PHB1, CORO1B, ATP1A1, HK2, RPL27, ATP6V0A1, RPL7, GSTO1, PPP1CB, PDIA6, VDAC1, TWF2, PGD, ACOT9, ACTN4, PDIA4, TPI1, CLTC, HNRNPA2B1, TGM2, ACTB, HSPA5, VIM, RAB5C, ACTN1, CLIC1, RSU1, ANXA5, SQOR, SNX2, RPL3, PPIA, GNAI2, WARS1, ARPC3, ATP6V1A, SFPQ, LAP3, GSTP1, GDI2, SNX1, KYNU, LASP1, IDH1, AKR1A1, DECR1, ACTR3, ATP5PD, DAD1, SOD2, PGLS, NACA, PGK1, TBXAS1, ALDOA, TCP1, GAPDH, CAPZA1, MYOF, ATP5F1A, RPSA, MAP4, ACSL1, ACAA2, EEF2, ESYT1, EZR, KPNB1, ADH5, ACTR2, PLEC, GANAB, TOR1AIP1, CDC42, NAPA, CORO1C, ATP5PO, SLC25A3, EVI2B, LCP1, MYH9, SLC3A2, UBA1, ARPC1B, NUCLEOLIN, RPS20, RPL8, ERP44, RAC2, ERAP1, EML4, IQGAP1, YWHAB, VDAC2, RTN4, UQCRC2, CTSZ
Column: 41419_2024_7267_MOESM9_ESM.xlsx-siFurin_overexpress-Gene_names

Paper: PMC11618602 (part 3 of 3)
